Paper: PMC6591558
Gene lists read by software from the paper's tables and supplementary files (Rummagene). Names were converted to human gene symbols, whatever the organism studied; row order is not kept.

Column: SCT3-8-694-s011.xlsx-stvhRet-Unnamed_0
Caption: is needed to achieve appropriate expression of mature retinal cell markers (Supporting Information Table **S4**)  Supplementary Table 5 Summary of differentially expressed genes between retinal organoids generated under shaking and static conditions at 19–21 week of differentiation and foetal (hRet) samples  Click here for additional data file
Genes (9): CABP5, VSX2, RP1, PMEL, RPE65, CNGB3, POU4F2, PDE6C, SAG

Column: SCT3-8-694-s011.xlsx-shvhRet-Unnamed_0
Genes (9): PDE6C, RXRG, RORB, RAX, CRYAA, CRX, RPE65, OPN4, VSX2

Column: SCT3-8-694-s009.xls-Cell_Line_A_vs_N-Unnamed_0
Caption: week 5 retinal organoids from all three pluripotent stem cell lines (Supporting Information Table **S3**)  Supplementary Table 3 Summary of differentially expressed genes between retinal organoids generated from all three pluripotent stem cell lines at week 5 of differentiation  Click here for additional data file
Genes (6): RAX2, SLC17A7, CNGB3, OPN1SW, MCHR2, RHO

Column: SCT3-8-694-s009.xls-Cell_Line_H_vs_N-Unnamed_0
Genes (8): ARR3, RLBP1, OPN1SW, CNGB3, POU4F2, RHO, SAG, GRK1

Column: SCT3-8-694-s010.xls-hEye_comparison-Gene
Caption: and hEye and hRet samples were identified (Fig. 4A, 4B and Supporting Information Table **S4**)  Supplementary Table 4 Summary of differentially expressed genes between retinal organoids generated with different methods at week 5 of differentiation and human embryonic (hEye) and fetal retina (hRet) samples  Click here for additional data file
Genes (29): SLC17A7, SCGB1A1, ARR3, GRK1, RPE65, NKX2-1, PDE6C, RCVRN, PMEL, RBP7, CDX2, VSX2, RLBP1, GNAT2, GRM6, PDE6A, RP1, AFP, RAX2, CRYAA, GNAT1, OPN1SW, RORB, RHO, GRIN2B, OPN4, EGR2, CABP5, CNGB3

Column: SCT3-8-694-s010.xls-hRet_comparison-Gene
Genes (30): GRM6, POU4F2, NKX2-1, NRL, GNAT1, NR2E3, OPN4, RP1, GRK1, RXRG, RORB, RLBP1, SLC17A7, ASCL1, OTX2, FGF5, CDX2, VSX2, PDE6C, CNGB3, AFP, OPN1SW, PDE6H, RAX2, CABP5, SCGB1A1, RHO, RCVRN, CRYAA, RPE65
